Paper: PMC11860462
Gene lists read by software from the paper's tables and supplementary files (Rummagene). Names were converted to human gene symbols, whatever the organism studied; row order is not kept.

Column: sensors-25-01212.nxml-Table_2-Function_Math
Genes (10): ATP5PF, F10, F11, F12, F2, F3, F5, F7, F8, F9
